Gene lists read by software from the paper's tables and supplementary files (Rummagene). Names were converted to human gene symbols, whatever the organism studied; row order is not kept.

Genes (7): CD1C CEBPB GZMA NAT1 OLFML2B OLFML3 TCIM
Column: Table2.xls-Sheet1-The_cut-off_values_used_in_the_study

Paper: PMC11913712
